Gene lists read by software from the paper's tables and supplementary files (Rummagene). Names were converted to human gene symbols, whatever the organism studied; row order is not kept.

Genes (11): HSCB, CIAPIN1, CIAO3, ISCA1, MMS19, GLRX5, NFU1, LYRM4, ISCA2, NUBPL, CIAO1
Column: media-2.pdf-4-FRR4

Paper: PMC10888943
